Paper: PMC7894895
Source: Rummagene, which extracts columns of genes from supplementary tables. Genes are given as human symbols even where the study used another organism, and not in the table's order.

Column: pone.0247188.s001.docx-2-Symbol; pone.0247188.s001.docx-4-Symbol
Caption: drinking water. The analytical composition of these diets is described in S1 Table in **S1 File**  (DOCX)  Click here for additional data file
Genes (75): DUSP1, NOS2, TRAPPC6B, TTN, GSTZ1, PRDX4, HSP90AA1, PRNP, MBL2, SELENOS, TXN, SOD3, NCF2, PRDX2, SELENOP, RNF7, SIRT2, PRDX3, BNIP3, EPHX2, MGST3, OXR1, SOD1, NOX4, NCF1, NUDT1, GCLM, KRT1, GPX2, CCL5, NCOA7, PRDX6, GPX1, GSS, PDLIM1, UCP2, SCARA3, MSRA, PTGS1, ALOX12, PTGR1, GPX3, GLA, TXNRD2, DUOX1, PRDX5, FTH1, FOXM1, NQO1, NOX5, GPX5, PTGS2, DUOX2, MPO, EPX, BAG2, CYBB, DHCR24, TXNRD1, AOX1, ALB, MB, LHPP, PRDX1, SFTPD, SQSTM1, FHL2, HMOX1, CAT, GPX4, APOE, MPV17, OXSR1, CYGB, GCLC

Column: pone.0247188.s001.docx-3-Symbol; pone.0247188.s001.docx-5-Symbol
Caption: drinking water. The analytical composition of these diets is described in S1 Table in **S1 File**  (DOCX)  Click here for additional data file
Genes (68): ATP4A, ATP5F1A, COX6C, NDUFS6, ATP6V1C2, DNAJB1, NDUFB5, ATP5F1E, SDHC, NDUFA3, PPA2, ATP5F1B, NDUFB10, SDHD, ATP4B, LHPP, ATP6V0D2, ATP5MC1, NDUFS5, NDUFS8, ATP5PO, NDUFA11, ATP6V0A2, NDUFB7, SDHA, NDUFB9, COX7A2, COX6A1, NDUFA9, PPA1, ATP5ME, UCP2, ATP12A, ATP6V1G3, NDUFA1, NDUFA6, NDUFS3, ATP5PD, NDUFB2, NDUFS4, ATP5PB, NDUFB4, NDUFS1, ATP5MG, NDUFA10, NDUFB6, UQCR10, SDHB, NDUFB8, ARRDC3, EDN1, NDUFA8, NDUFA2, GADD45B, ASB1, ATP6V1E2, COXFA4, NDUFAB1, NDUFS2, NDUFS7, NDUFV1, BCS1L, NDUFA7, NDUFC1, SLC25A25, NDUFB3, ATP5MC3, NDUFA5

Column: pone.0247188.s001.docx-6-Symbol
Caption: drinking water. The analytical composition of these diets is described in S1 Table in **S1 File**  (DOCX)  Click here for additional data file
Genes (76): CCL25, INHA, IL21, TNF, TNFSF10, INHBA, CCL24, IL12A, IL5, FASLG, IL10, TGFB2, IL2, IL1A, IL9, CCL11, CSF2, CSF1, IL27, OSM, CCL19, C5, TNFSF9, LTA, CXCL13, CCL3L1, CCL2, IL12B, LTB, THPO, BMP4, CXCL9, IL4, IL22, MIF, MSTN, CCL17, IL17A, TNFSF13B, IL15, IL13, CCL16, BMP6, IL16, CCL20, CXCL10, BMP2, IL6, CXCL12, SPP1, IL18, CXCL8, IL7, CD40LG, CXCL11, CSF3, IFNG, CCL5, CCL28, IL17F, CCL4, CCL21, CNTF, BMP3, ADIPOQ, CCL27, IFNB1, CCL23, CCL22, VEGFA, TGFB1, IL23A, TNFSF4, LIF, CCL1, CCL8

Column: pone.0247188.s001.docx-7-Symbol
Caption: drinking water. The analytical composition of these diets is described in S1 Table in **S1 File**  (DOCX)  Click here for additional data file
Genes (75): BCL2L10, GADD45A, BNIP3L, FAS, TNFRSF11B, BCL2A1, DDX20, CASP3, CASP2, TNFRSF21, TESMIN, HRK, PPP2R1B, BAG3, BNIP3, CD70, CASP9, SART1, DPF2, CBX4, LALBA, BAD, CASP14, CASP10, PPP2R1A, PAK5, COP1, AKT1, TNF, RIPK2, BID, TP53BP2, ERC1, ERN2, BAK1, STAMBP, ABL1, DFFA, BNIP2, IL10, CD40LG, BIRC5, CFDP1, TP53, TNFRSF1A, CIDEA, TNFRSF1B, AIFM1, PROP1, FEM1B, XIAP, NFKB1, APAF1, AIFM3, BAX, BRAF, CIDEB, IGF1R, CD40, LTBR, MCL1, NOD1, TRAF2, DIABLO, LTA, BIRC3, CYCS, CASP6, CASP8, CASP1, BCL2, FASLG, TNFSF10, BCL2L1, CUL2

Column: pone.0247188.s001.docx-8-Symbol; pone.0247188.s001.docx-10-Symbol
Caption: drinking water. The analytical composition of these diets is described in S1 Table in **S1 File**  (DOCX)  Click here for additional data file
Genes (80): GSTZ1, MBL2, MB, LHPP, NOX5, CYBB, UCP2, CCL5, SIRT2, GPX2, BNIP3, TXNRD2, GPX5, PRDX5, DUSP1, SOD3, SOD1, GPX3, PDLIM1, KRT1, CAT, TRAPPC6B, NOS2, PTGR1, MPO, PRDX1, PRDX4, BAG2, HMOX1, GCLM, RNF7, NCF2, HSP90AA1, GCLC, PRDX2, SFTPD, TXN, DUOX2, NQO1, GLA, GPX1, EPHX2, NCOA7, PRDX3, B2M, TXNRD1, NOX4, SELENOP, MGST3, FOXM1, PRDX6, DHCR24, TTN, GSS, EPX, OXR1, PTGS1, MPV17, OXSR1, PRNP, AOX1, CYGB, FTH1, ALOX12, PTGS2, SELENOS, DUOX1, ACTG1, FHL2, ALB, APOE, NUDT1, RPL13A, GPX4, NCF1, HPRT1, SCARA3, MSRA, GAPDH, SQSTM1

Column: pone.0247188.s001.docx-9-Symbol; pone.0247188.s001.docx-11-Symbol
Caption: drinking water. The analytical composition of these diets is described in S1 Table in **S1 File**  (DOCX)  Click here for additional data file
Genes (73): NDUFS5, PPA2, PPA1, ARRDC3, NDUFV1, GADD45B, NDUFS2, ATP4A, SDHD, ATP5PO, NDUFA1, NDUFA8, NDUFS6, COX7A2, COX6A1, NDUFB7, NDUFB3, NDUFC1, NDUFAB1, NDUFA9, ATP5MC3, ATP5F1B, UQCR10, NDUFA3, ATP6V0A2, ATP12A, SDHC, ATP6V1C2, NDUFB4, ACTG1, DNAJB1, EDN1, NDUFA10, NDUFB6, SDHB, SDHA, ATP5F1A, ATP4B, LHPP, ASB1, NDUFS3, GAPDH, ATP6V1G3, NDUFB8, NDUFA7, NDUFS4, ATP5MC1, UCP2, NDUFA11, NDUFS7, RPL13A, SLC25A25, NDUFS8, ATP5PD, BCS1L, ATP5F1E, NDUFB9, NDUFB5, NDUFA5, COX6C, ATP6V0D2, ATP5PB, NDUFB10, ATP5ME, NDUFB2, COXFA4, ATP6V1E2, NDUFS1, NDUFA6, ATP5MG, NDUFA2, B2M, HPRT1

Column: pone.0247188.s001.docx-12-Symbol
Caption: drinking water. The analytical composition of these diets is described in S1 Table in **S1 File**  (DOCX)  Click here for additional data file
Genes (81): BMP6, BMP4, CCL11, TGFB2, CNTF, IFNG, IL22, CXCL12, CCL28, IL10, TNFSF9, IL1A, LTB, IL12A, TNFSF10, IL12B, INHBA, B2M, IL17A, CCL5, GAPDH, IL6, IL9, RPL13A, CXCL8, IL21, CCL2, CXCL10, CCL27, IL27, IL7, CCL23, IFNB1, CCL17, CCL19, IL5, CCL25, CCL8, OSM, CCL24, MSTN, CCL3L1, FASLG, IL15, CCL16, CCL1, CXCL11, CXCL9, CSF1, TGFB1, THPO, INHA, BMP2, TNFSF13B, CSF2, LIF, CSF3, C5, SPP1, VEGFA, IL17F, MIF, IL4, ACTG1, HPRT1, CCL20, IL18, IL13, CXCL13, CCL4, IL23A, LTA, TNF, BMP3, IL2, CCL22, CCL21, CD40LG, IL16, ADIPOQ, TNFSF4

Column: pone.0247188.s001.docx-13-Symbol
Caption: drinking water. The analytical composition of these diets is described in S1 Table in **S1 File**  (DOCX)  Click here for additional data file
Genes (80): CUL2, FASLG, CD40, XIAP, CASP14, CASP10, HPRT1, STAMBP, CASP8, IGF1R, BID, PAK5, CFDP1, BNIP2, BIRC5, CASP9, TNFRSF21, ERN2, PPP2R1B, BRAF, BNIP3L, BCL2L1, AIFM3, RIPK2, TNF, BCL2, FAS, B2M, ACTG1, TP53BP2, BAG3, TNFRSF11B, GADD45A, TRAF2, BNIP3, LTBR, AKT1, DIABLO, BCL2A1, CIDEA, BAD, ERC1, FEM1B, BAX, TP53, PPP2R1A, NOD1, DPF2, CASP2, AIFM1, TNFRSF1B, NFKB1, TNFSF10, BAK1, TESMIN, DFFA, BCL2L10, CASP1, RPL13A, MCL1, ABL1, CD70, COP1, CYCS, LALBA, TNFRSF1A, SART1, CASP6, LTA, DDX20, CIDEB, APAF1, IL10, GAPDH, CD40LG, HRK, BIRC3, PROP1, CASP3, CBX4

Column: pone.0247188.s001.docx-14-Gene; pone.0247188.s001.docx-15-Gene
Caption: drinking water. The analytical composition of these diets is described in S1 Table in **S1 File**  (DOCX)  Click here for additional data file
Genes (18): NDUFB7, TXNRD2, GPX3, TXN, BNIP3, GPX2, CXCL8, NCF1, CCL19, BCL2A1, NDUFA5, MT3, PRDX3, MSRA, HMOX1, NDUFA2, SLC9A6, NDUFB2
